Paper: PMC5063007
Source: Rummagene, which extracts columns of genes from supplementary tables. Genes are given as human symbols even where the study used another organism, and not in the table's order.

Column: main.nxml--Placental_compartment_and_gene_of_interest
Caption: **Table 3**  Maternal caruncular and fetal cotyledonary mRNA expression of angiogenic ligands/receptors and glucose transporters in late gestation placentomesMaternal caruncleFLT1KDRNOS3FGF2ANGPT1ANGPT2TEKGUCY1SLC2A1SLC2A3Fetal cotyledon
Genes (9): TEK, ANGPT1, FLT1, KDR, NOS3, SLC2A3, ANGPT2, FGF2, SLC2A1
